Paper: PMC10265487
Source: Rummagene, which extracts columns of genes from supplementary tables. Genes are given as human symbols even where the study used another organism, and not in the table's order.

Column: mmc2.xlsx-Fig_1e-i-Unnamed_1
Caption: Multimedia component 2
Genes (66): ACTBL2, APOE, ARC, ARRDC4, ATAD3B, BAG3, BYSL, CCDC86, CD24, CD84, CLU, CRYAB, DAXX, DNAJB1, DUSP1, DUSP5, EGR1, ENPP2, ETV4, EXO1, F2RL1, FBXO40, FOS, FRG2B, GEM, H2BC21, H3C10, HARS1, HSPA1B, HSPA2, HSPA6, HSPB8, IFI30, IGF2, KRT18, KRT8, LGALS3, LIG1, NEU1, OR5A1, OR5AS1, PES1, PLA2G2F, PLCXD3, PLK2, PRKAB1, PRSS23, RBM3, RFPL4A, SERPINH1, SGK1, SHISA6, SNAI1, SPARC, SRPRB, ST8SIA3, SULT1B1, TCP11X2, TENT5C, TIMP3, TMEM26, TMPRSS4, TPRG1L, TUFT1, ZCCHC12, ZNF208
